Gene lists read by software from the paper's tables and supplementary files (Rummagene). Names were converted to human gene symbols, whatever the organism studied; row order is not kept.

Genes (25): ABHD14B ACADSB CES2 CHGA CLCA1 CLIC3 COQ9 DHRS1 EPCAM FN1 GPD1L HDHD2 LGALS4 MMP8 MMP9 NPNT P4HA2 PRTN3 SOD3 THBS1 TMED4 TPPP3 TTC38 VIL1 WDR82
Column: oncotarget-09-9789.nxml--Gene
Caption: To evaluate the potential candidate proteins, **1**  List of candidate prognostic biomarkers for pancreatic cancerSS Freq.MMP9CLIC3MMP8PRTN3P4HA2THBS1FN1CLCA1VIL1CES2COQ9TTC38LGALS4CHGATPPP3HDHD2WDR82EPCAMDHRS1ACADSBABHD14BNPNTSOD3GPD1LTMED4

Paper: PMC5839402
